Paper: PMC5180414
Gene lists read by software from the paper's tables and supplementary files (Rummagene). Names were converted to human gene symbols, whatever the organism studied; row order is not kept.

Column: 13073_2016_390_MOESM13_ESM.xlsx-somatic_snp_hg19_funseq2_droppe-Unnamed_5
Genes (55): A2M, AADAT, ABAT, ABCA1, ABCB1, ABCC4, ABCC8, ABL1, ACACA, ACACB, ACADM, ACAN, ACE, ACE2, ACHE, ACTA1, ADCY2, AGT, AKT1, ALB, ALDH1L1, AMT, ANXA2, ANXA3, ANXA5, APEX1, ATIC, ATP4A, BCL2, CBS, CCKAR, CD3D, CEL, CHRNA3, CTNNB1, CYP27B1, ESR1, GRIN2D, KAT2A, ME2, MTOR, MTR, MTRR, NRIP1, PCSK1, PKN2, PLCB1, PRB2, PSMC3, RARG, RPL3, SCN3B, SLC3A1, TNFSF13B, WARS1

Column: 13073_2016_390_MOESM13_ESM.xlsx-somatic_snp_hg19_funseq2_droppe-Unnamed_6
Genes (47): ABAT, ABCB8, ABLIM1, ACAA2, ACAN, ALDH1L2, ALG12, ANXA5, ATP4A, CAPN9, CBS, CCKAR, CCNO, CD3D, CHRNA3, COL12A1, CTNNA2, CTNNB1, DUSP16, FAM120B, FAXDC2, GRIN2D, ILK, KAT2A, KCNIP3, ME2, MFN1, MST1, MTOR, MTR, MTRR, NRIP1, PCSK1, PKN2, PLCB1, PRB2, PSMC3, RARG, RPL3, SCN3B, SERPINA3, SLC27A4, SLC3A1, SMARCC1, STRN, TNFSF13B, WARS1

Column: 13073_2016_390_MOESM10_ESM.xlsx-somatic_case_ann_hg19_funseq2_d-Output_of_iCAGES_gene_score_on_the_case_study_from_Imielinski_et
Genes (58): ACADVL, AFF2, ARAF, ASPM, BOD1L1, CDK17, CFAP46, CST8, CUL5, CYLC2, DACT1, DDX4, DICER1, DLGAP3, DNAH6, DRP2, EXT1, FAM171B, FBLN7, GALNTL6, GPA33, GPD2, IFNA7, IGSF1, IGSF11, LCT, LRP12, MROH7, NACC1, NCOA2, NEDD1, NUP210, OR4L1, OR52A1, OR52E4, PDILT, PHKA1, PKD1L1, PPIL6, PRAMEF2, PREX1, RAD54L2, RALGAPA1, RXFP2, SLC6A1, SLIT2, SOST, SOX6, SSX3, SV2C, TOMM70, TTC29, UBE2A, UNC79, USH2A, VN1R4, ZFHX4, ZNF189

Column: 13073_2016_390_MOESM1_ESM.docx-1-GENE_ID
Genes (12): AFF2, ARAF, DRP2, IGSF1, MAGEE2, OTC, PAGE5, PHKA1, SSX3, UBE2A, UBQLN2, ZC4H2

Column: 13073_2016_390_MOESM1_ESM.docx-2-GENE_ID
Genes (7): ATG4A, DOCK11, KLHL13, MAGEC1, RPL10, RTL9, TCEAL1

Column: 13073_2016_390_MOESM12_ESM.xlsx-somatic_case_ann_hg19_funseq2_d-Unnamed_5
Genes (16): A2M, AADAT, ABAT, ABCC4, ABL1, ACAN, ACE, ADAMTS1, AHCY, AHR, AKT1, ALDH1L1, ARAF, LCT, NCOA2, SLC6A1

Column: 13073_2016_390_MOESM12_ESM.xlsx-somatic_case_ann_hg19_funseq2_d-Unnamed_6
Genes (10): ACADVL, ARAF, GALNTL6, IFNA7, LCT, NCOA2, RALGAPA1, SLC6A1, SOX6, TOMM70

Column: 13073_2016_390_MOESM11_ESM.xlsx-somatic_snp_hg19_funseq2_droppe-Output_of_iCAGES_gene_score_on_the_case_study_from_Wagle_et
Genes (198): ABAT, ABCB8, ABLIM1, ABLIM3, ACAA2, ACAN, ACSF2, AGAP3, ALDH1L2, ALG12, ANXA5, ARHGAP25, ARSB, ASAP2, ATG4A, ATN1, ATP13A4, ATP4A, ATP9A, BBX, BTAF1, C3AR1, CAPN9, CARD6, CBS, CCDC110, CCDC8, CCKAR, CCNO, CD101, CD3D, CDC14A, CDC42BPG, CDC6, CENATAC, CEP131, CHFR, CHRNA3, CLSPN, COASY, COL12A1, COL6A3, COPS6, CPNE6, CSTF1, CTNNA2, CTNNB1, DCTN1, DDHD1, DIAPH3, DNAH10, DNAI4, DPY19L4, DRG1, DUSP16, EEF1B2, EHF, ENDOV, ESRP2, ETAA1, EVI2B, FAM120B, FANCA, FAXDC2, FBXL2, FGF5, FZR1, GALNT10, GATAD2A, GCN1, GIT2, GLYR1, GNL1, GRIN2D, GTPBP1, GTSE1, HEXB, HSD11B1L, IKZF2, ILK, IQCB1, IRGQ, ISM2, KAT2A, KAT6A, KCNIP3, KIAA0319, KLHDC7B, KLHL13, KRT26, LACC1, LGR4, LRCH3, LSG1, LYSMD4, MAEL, MAP3K13, MAP4K4, MASTL, MCCC1, MDGA1, ME2, MEGF8, MEIOB, MEST, MFN1, MIS18BP1, MST1, MTOR, MTR, MTRR, MYOZ2, N4BP1, NBEA, NCAPD3, NCF2, NEFH, NOSIP, NRIP1, OR2A14, PARM1, PCDH18, PCDHA2, PCDHA7, PCM1, PCSK1, PDZRN3, PEX5L, PKDREJ, PKN2, PLBD2, PLCB1, PMM1, PPFIA3, PRB2, PRKG1, PRPF19, PRRT2, PSMC3, PSME2, PTPRT, RANBP17, RARG, RCN3, RGL2, RGMA, RHBDF2, RNF157, RNPEPL1, RPL3, RPRD2, RPS6KB2, RPS6KC1, RPTN, SCN3B, SERPINA3, SGSM1, SHROOM4, SIPA1L3, SLC27A4, SLC3A1, SMARCC1, SNX9, SON, SPAG1, SPDYE5, SPHKAP, SPTY2D1, STK39, STRN, STX19, SVEP1, SYT11, TAF9, TASOR2, THAP2, TMED6, TNFSF13B, TP53, TPGS2, TRPM6, TUBGCP6, UBIAD1, UGGT2, UNC13B, USH1C, USP32, WARS1, WDFY3, XRN1, ZBTB14, ZFYVE26, ZNF189, ZNF526, ZNF689, ZNF761, ZNF765, ZNF8
